Gene lists read by software from the paper's tables and supplementary files (Rummagene). Names were converted to human gene symbols, whatever the organism studied; row order is not kept.

Genes (45): ABO, ADGRE1, ANKRD28, ARHGAP19, ARHGAP24, ATP8A1, BNC2, C1QTNF1, CANX, CAVIN3, CCND3, CD177, CDK10, DACH1, DCTD, FAH, FAM107B, GBP1, GMEB2, GPRIN3, HTATIP2, HYI, INO80B, JUP, LSAMP, MED8, MRPL54, MTHFS, MYC, PDCD2, PIP5K1C, PLIN2, PRICKLE1, PRKCE, PRLR, PWP2, RGMB, RPL22L1, SLC24A3, SLC37A3, SMAD9, THNSL2, ULK4, XCL1, ZFAT
Column: mmc2.xlsx-TS8-Unnamed_23
Caption: cases with COVID-19 susceptibility, COVID-19 hospitalization, COVID-19 severity, and COVID-19 death are available in **Table S1**  Document S2. Tables S1–S8

Paper: PMC8863308
